Gene lists read by software from the paper's tables and supplementary files (Rummagene). Names were converted to human gene symbols, whatever the organism studied; row order is not kept.

Genes (12): ATAD2, CXCR4, GLI1, GLI2, JAG1, NCKAP1, NOTCH1, SMO, WLS, WNT1, WNT16, YAP1
Column: pharmaceutics-13-02116.nxml--Targets

Paper: PMC8708448
